Gene lists read by software from the paper's tables and supplementary files (Rummagene). Names were converted to human gene symbols, whatever the organism studied; row order is not kept.

Genes (46): MDM2 PRKAB1 NFKBIA NCOA2 HDAC1 PLAUR IGF2 HSP90AA1 MTOR ITGB1 EGFR NRP1 INS IGF1R CDK1 EZH2 CTNNB1 HDAC2 PIK3R1 TNNI3 ITGAL CDK6 CDK2 NCOA1 NFKB1 IRAK1 JUN PIK3CA CDK4 SRC BCL2L1 ITGB3 SIRT1 IKBKG GSK3B EP300 ERBB2 HIF1A JAK2 GRB2 PPARG INSR NTRK2 SDHB CDKN1A ESR1
Column: BMRI2022-4176235.nxml--Target_name
Caption: targets obtained as potential targets for COM treatment of AS are shown in the **Table 5**  Potential target information filtered by network topology parametersCDK1CDK4NFKBIATP53CDK6EP300PTPN1CDKN1AJUNCCNA2ARHDAC2AKT1PIK3R1NCOA1PPARGSTAT3RELAHIF1ADNMT1HDAC1CTNNB1EGFRNFKB1SIRT1CDK2CCNE1HSP90AA1CCND1ESR1GRB2

Genes (31): HSP90AA1 CDK6 STAT3 PTPN1 PIK3R1 ESR1 CDK4 SIRT1 HDAC2 NFKBIA AKT1 CCNE1 TP53 CCNA2 EGFR JUN DNMT1 HIF1A GRB2 NCOA1 CDK1 AR HDAC1 CTNNB1 RELA EP300 PPARG NFKB1 CDKN1A CDK2 CCND1
Column: BMRI2022-4176235.nxml--Target

Paper: PMC9167097
